Paper: PMC12081661
Source: Rummagene, which extracts columns of genes from supplementary tables. Genes are given as human symbols even where the study used another organism, and not in the table's order.

Column: 41467_2025_59383_MOESM3_ESM.xlsx-Supplementary_Data_7-Unnamed_4
Genes (353): YTHDF3, MNX1, NYAP1, ZNF638, TENT2, HDAC11, PIK3C2A, SLC39A8, TMCO5A, RFC1, SH3RF3, KCNJ15, KDM2A, DNAJC27, RARB, MLF1, ZNF423, BAMBI, TMEM270, DMRTA2, PCLO, CTNNA1, CELF4, DYSF, SMOX, LATS2, CYB561, THBS2, GORASP2, PRMT8, MN1, WRN, RNF181, CIMIP5, MYBL2, POLD3, CABLES1, AFAP1, TNKS, AP3B1, ARID5B, POU1F1, ASTN1, ASPSCR1, PEX2, LIN28B, RAP2A, IRF5, CCN3, PCSK5, SOCS2, DUSP6, HSD17B3, ACMSD, ADAMTS3, LCORL, ANKRD39, DIO2, ARTN, IGF2BP2, GRK5, ALPP, FGF18, FBXO31, RBM15B, ARL14EP, BANK1, SMAD7, BOC, TNPO1, EDN2, LOXL1, MAP4, SLFNL1, ID4, RTL1, EGR4, MTMR11, EFR3B, RORB, DIAPH3, SLC9A3, VGLL2, PTCH1, PHACTR3, REST, SPMIP9, ESR1, B4GALNT3, PCSK1, CACNA1I, WASHC3, SATB2, WWP2, NCAM1, ZCCHC24, CLEC19A, PDLIM4, PRSS3, STAU1, ADAMTSL3, C8orf48, NR4A2, DHX38, MAPKBP1, APC, CYP3A7, SLC38A2, PMCH, CCDC78, HMGA1, ZBTB7A, KCNG2, ZIC1, SIX1, CYLD, GRIN2A, ARMS2, FER, AFF3, FXR1, CCDC91, SIRAL2, FANCE, BCKDHB, EZH2, SLC35G6, DOC2A, NPAS3, GCLC, ARHGAP33, LHX3, RRAS2, SUMO1, MELTF, C1orf105, PURB, RREB1, PIK3R1, IGFBP3, TMEM95, SLCO1C1, PRKG2, ZNF687, KIF27, IQCH, MMS22L, SLF1, PXDN, CYTH1, XRCC5, PDE10A, FRZB, SLC25A16, ADAMTS10, THSD7B, NMNAT2, KLF4, THOC1, ITGBL1, EXOSC9, NAT14, INPP5B, ENPP2, AOC1, HGFAC, PPIF, WDR26, DLG5, BMP6, MC4R, APOE, PRDM11, SUSD5, NOSTRIN, KLF3, CADM2, KBTBD2, MDM4, KDM4B, RNF2, FOXO3, RILPL2, TIGIT, ADAM28, ADAMTS5, SPATS2L, PTX3, RBL2, PLAG1, PIEZO1, LPIN1, RAVER2, MALSU1, JARID2, SSR1, IHH, METTL15, MFAP2, PAPPA, SREBF1, DDX4, TIMM22, CENPW, FOXN2, PCBP1, C4orf54, RPS26, MRPS33, PHGDH, AAMDC, NUDT5, TIPARP, GLIS3, RYBP, AKR1C2, RNF32, PKN2, MBD2, NKX2-1, ERGIC2, SALL1, GIPC2, ITGB8, PAX9, CLDN22, GPC5, SKI, WDR83OS, SPSB1, TTC27, SMPD2, HRH4, GIN1, USE1, LIMK1, VPS13C, BMP2, HMCES, SEMA6D, HAPLN3, GNAO1, ISYNA1, GSDMC, ILF3, FAM133B, DMRTA1, SIK3, TRIB1, SMOC2, SMAD3, DPP4, CCND2, KLF11, SLF2, ADRB2, HHIP, CITED2, GHSR, EFEMP1, R3HCC1, DAB2, TSNARE1, SPAG17, CEP57, SLIT2, WNT7A, SPAAR, ETV6, SDCCAG8, RNMT, BCL11A, BTN2A2, PRTFDC1, SPAG4, E2F7, SERPINA2, ENY2, SERPINF1, NREP, IL11, CRNKL1, TENT4A, PRKG1, SMOC1, RAPGEF2, GDF5, TMEM181, FBLN5, FAM171B, CDKN1C, CDC16, IPPK, JAZF1, MEF2C, AMZ1, TGFB2, PTBP2, TEX29, CABP1, SEC61G, PRR16, BSX, AGBL2, KCNRG, ADCY5, NOX4, NFATC4, DOT1L, PIP4K2A, UNC5D, PABPN1, FGFR4, TFAP2B, SLC1A7, EBF1, BNC2, BCL6, TSEN15, CCDC68, LRGUK, LLPH, NPR3, ADGRG6, LIMD2, PTPRG, COX6C, B3GNT8, SCAF11, MED13L, THEMIS, WBP1L, CCNE1, NUCKS1, DNAI4, MRTFB, EPHA6, NKIRAS1, CALHM6, PCGF5, ZRANB2, COL11A1, ZBTB38, CYP19A1, HEXIM1, ARHGAP15, CD34, KCNE2, SEZ6, KLF5, CSTF2T, VSIG10L2, ZNF438
